Paper: PMC12167931
Gene lists read by software from the paper's tables and supplementary files (Rummagene). Names were converted to human gene symbols, whatever the organism studied; row order is not kept.

Column: can-24-3217_supplementay_table_1_suppst1.xlsx-Sheet1-Supplementary_table_1
Genes (23): ACTB ANXA3 ANXA8L1 C1orf116 CAV1 EGFR EIF6 GAPDH HMGA2 IL1A KRT6A LAMC2 MYO1B NSFL1C RALA SBDS SERPINB2 SERPINC1 SRM TGM2 TOMM34 TXNDC5 ZNF185

Column: can-24-3217_supplementary_table_3_suppst3.xlsx-Sheet1-Unnamed_1
Genes (272): ACBD5 ACSS1 ADAMTS8 ADRB3 ALKBH3 AMHR2 AOC3 AP2M1 APLN ARFGAP2 ARID5B ARL3 ARR3 ARSK ARV1 ATP1A1 ATP4B ATP5F1C AZIN1 BAG1 BBS7 BCAT2 BICD1 BTBD10 C10orf67 C10orf90 C2 C2CD2 C2CD4D C6orf15 CABCOCO1 CAMKK1 CBLL2 CBX4 CC2D2B CCDC39 CCDC71 CCR4 CCR7 CD27 CDC42EP4 CDH3 CHAF1B CIC CIMIP4 CKAP4 CLEC12B CLIC3 CLN6 CNGA1 CNPY4 CNTN5 COL2A1 CORO1B CPA6 CRISP2 CRTAM CSNK2A3 CSRP1 CTDSPL CYP24A1 CYP4B1 DAPL1 DCLK2 DEPDC1 DEPDC1B DIMT1 DNAJC5B DPH3 DRD2 ECT2 EFHD2 EFNA2 EIF4G2 ELAC1 EPS8L3 ERBB4 ERCC3 FAM47A FBXL4 FCHO2 FGF23 FHOD3 FIGLA FOXO3 FOXR1 FREM1 FREM2 FRYL GAB3 GAL GCC2 GFI1B GGN GLDN GLUD1 GNB5 GNE GOPC GPAA1 GPR3 GRM6 GRN GUF1 GZMM HAGH HASPIN HAT1 HAUS8 HGH1 HS3ST1 HSF5 HSPA12A HSPA1L HTR3D IFI44 IFT122 IK IL13 INSYN2B INTS10 ISG20 ITGAV KAT2A KCND1 KCTD20 KIF1A KMT2D KRT33A KRT9 KRTAP1-5 KRTAP10-4 KRTAP10-8 L1TD1 LAMB2 LCOR LILRA4 LIMA1 LIPT2 LMO3 LPAR4 LPIN3 LRIT1 LRP11 LRRC37A LY6D LY9 MAP3K20 MAPK9 MCF2L2 MCOLN1 MED29 METTL25B MIMS2 MMP10 MSRB1 MYD88 MYH15 MYL12B NCDN NCKAP5L NDUFB5 NLN NRARP NSUN3 OGFOD2 OR10H5 OR2G6 OR3A3 OR4C12 OR5AS1 OR5F1 OR6C1 OR6C70 OR8B3 OTOG PAQR9 PARD6B PCDH7 PCDHB10 PDE9A PDPR PECAM1 PLEKHM1 PLIN2 PMAIP1 POFUT4 POLR2L PORCN PPIE PRAF2 PRKACA RAB42 RASGEF1B RFNG RFPL4A RFPL4B RNF169 RNF175 RPL37 RPRD1A RPS23 RPS6KA2 RRH SAA2 SAFB SART3 SAXO1 SCARF2 SIAE SIM1 SLAMF6 SLC15A2 SLC16A1 SLC17A5 SLC25A22 SLC25A42 SLC32A1 SLC35B3 SLC6A15 SLC9A8 SLCO4A1 SMARCD2 SOSTDC1 SPATA22 SPN SPTLC2 STK10 SYCE1 TAS2R1 TAS2R60 TBC1D13 TBC1D16 TBP TBX22 TCF4 TEKT5 TFDP1 TFEB THTPA TINAGL1 TLN2 TMCC2 TMEM120B TMEM202 TMEM50A TNFRSF17 TPBGL TRIM67 TRIOBP TTC1 TTI1 UCKL1 USP17L15 USP18 VEGFB VIPR1 VKORC1L1 VRK3 WNT10A WSB2 YIPF6 YME1L1 YWHAG ZDHHC14 ZFP91 ZNF385B ZNF394 ZNF558 ZNF98 ZW10 ZYG11B

Column: can-24-3217_supplementary_table_4_suppst4.xlsx-Sheet1-Unnamed_1
Genes (229): ACD ACTA2 ACTB ACTR6 ADAM8 ADK AKR1C3 ALKBH4 ALPI ALYREF AMOTL2 APBB2 APOBEC3C ARID3B ARPC1B ARPC5L ATXN2 B3GNT3 BAIAP2L1 BCAP29 BCAR3 BCCIP BCL2L1 BCR C12orf75 C1GALT1 CAMSAP2 CARD11 CCN1 CD82 CDC123 CDK8 CGAS CHRNE CKLF CMIP CNN2 CNOT2 CORO2B CSNK2A2 CST3 CSTB CTSS CXorf38 CYBA CYCS DAPK3 DIAPH1 DNLZ DOCK3 DOCK4 DTD1 DYSF E2F4 EEF1A1 EFNB2 EIF2A EIF2AK1 EIF5A2 FAM110C FAM234B FASTKD5 FBLIM1 FBXW4 FCHSD1 FHL2 FMNL1 FRYL FTL FUT8 FXYD5 GALNT3 GAN GATC GCDH GDF15 GFUS GLS GNAI2 GOSR2 GPANK1 GXYLT1 HBEGF HCLS1 HGFAC HINT3 HMOX2 HOMER2 IDH3A IDH3B IGFBP7 IKBIP IMPDH1 INHBA ITPA ITPRIP JAG1 JUN KCNAB2 KCNJ18 KIF3A KIF3B LIG4 LPCAT2 LZTS2 MACROH2A1 MAP1B MAPK14 MBOAT2 METTL2A MICA MICAL2 MIGA2 MITD1 MLEC MLKL MT-CYB MTPN MXRA7 MYH14 MYL12A NAV3 NCF2 NECTIN1 NETO2 NIP7 NLRP1 NOCT NRDC NT5E NUDT14 OAT OCIAD2 ODAD4 OGFOD3 PCDHGB1 PCGF3 PDE2A PHLDA1 PIP4K2C PITRM1 PLEK2 PLEKHG3 POLR1D PPIF PPIL1 PPP1R18 PRKAB2 PRKCD PRNP PROCR PSD2 PSMC2 PSMD2 PTPN9 PURA PWWP3A PXN RAB2A RAC2 RANBP6 RAP2B RAP2C RASA1 RBKS RCC1L RHBDD2 RIGI RNF144B RNF2 RPS27 RPS3 RRP9 S100A2 SACK1H SAMD9 SDC1 SEMA7A SEPTIN2 SERPINE1 SERPINH1 SESN2 SH2D2A SH3BGRL3 SH3KBP1 SLC25A32 SLC35E3 SLC3A2 SLC52A2 SLFN5 SMG5 SNX14 SNX16 SOX15 SOX17 SPANXB1 SPATS2L SPRY4 SRPK2 ST3GAL1 STK10 TAX1BP1 TGFB1 TIPRL TNC TNFAIP3 TNFAIP8 TNFRSF10A TNIP1 TNKS TPD52L2 TRA2A TRIM26 TSLIG1 TSPYL1 TXNDC9 TXNL4B UAP1 UBAP2 UBE2V1 UCHL3 UPP1 WASHC3 WDR53 WFIKKN2 WIPI2 YRDC ZNF280C ZNF622

Column: can-24-3217_supplementary_table_4_suppst4.xlsx-Sheet1-Unnamed_2
Genes (93): ADGRG1 ANXA3 ANXA8L1 ASL BAZ2A BCAR1 C1orf116 CALB2 CAV1 CAVIN3 CBFB CDH3 CHCHD4 COL17A1 COL7A1 CRNKL1 CUEDC1 DAPP1 DGKA DTX2 EGFR EIF6 EPCAM ETS1 F11R F3 FAM3C FCHO2 FERMT1 FGD6 FOSL1 GPT2 GRAMD1B HMGA2 HMGCR HMMR IAH1 IFRD1 IL1A IL1B INPP4B IRF6 ITCH KIFAP3 KRT6A LAMA3 LAMB3 LAMC2 LSR MARK2 MB21D2 MBOAT1 MCC MEAK7 MICAL1 MYO10 MYO1B NSFL1C OSBPL2 OTUD6B PANK2 PHLDA3 PMEPA1 PRKAR1B PTPN12 RALA RBMS2 RGS10 RNPC3 RRAD S100A14 SBDS SEC23B SERPINB2 SERPINC1 SH2D3A SMTN SPAG1 SRM SRXN1 SSBP1 TBC1D2 TGM2 TMEM40 TOMM34 TP63 TRADD TRIML2 TRMT6 TXNDC5 UBLCP1 VPS41 ZNF185

Column: can-24-3217_supplementary_table_4_suppst4.xlsx-Sheet1-Unnamed_3
Genes (21): ANXA3 ANXA8L1 C1orf116 CAV1 EGFR EIF6 HMGA2 IL1A KRT6A LAMC2 MYO1B NSFL1C RALA SBDS SERPINB2 SERPINC1 SRM TGM2 TOMM34 TXNDC5 ZNF185
